Paper: PMC11703723
Gene lists read by software from the paper's tables and supplementary files (Rummagene). Names were converted to human gene symbols, whatever the organism studied; row order is not kept.

Column: DataSheet1.pdf-0-CD
Genes (5): MCAM, PECAM1, PROM1, PTPRC, VCAM1
